Paper: PMC11717978
Source: Rummagene, which extracts columns of genes from supplementary tables. Genes are given as human symbols even where the study used another organism, and not in the table's order.

Column: 41421_2024_Article_738.nxml-Table_1-Subtype
Genes (13): CALM3, SNTA1, KCNE2, KCNH2, SCN5A, KCNE1, AKAP9, CALM2, CALM1, SCN4B, CAV3, KCNJ5, KCNQ1

Column: 41421_2024_Article_738.nxml-Table_1-Gene
Genes (16): KCNH2, SCN4B, AKAP9, ANK2, SNTA1, CAV3, SCN5A, KCNE2, KCNJ2, CALM1, CALM3, KCNJ5, CALM2, KCNQ1, CACNA1C, KCNE1
